Paper: PMC9941420
Gene lists read by software from the paper's tables and supplementary files (Rummagene). Names were converted to human gene symbols, whatever the organism studied; row order is not kept.

Column: mmc1.docx-2-Symbol
Caption: Multimedia component 1
Genes (45): ADGRB1, CDCP1, CLSTN2, CXCL3, CXCL8, CXCR4, F3, GALNT9, GNA14, GPC3, GPR183, HLA-DQB1, IER3, INA, IRF4, MATK, MRAP, MROH9, NGFR, NOG, NOTUM, NPTX1, NRG1, PGBD3, PRRG4, PRSS35, PTGS2, PTHLH, PTPRN, RANBP3L, RGS4, SERPINB2, SERPINE2, SHH, SLC16A6, SLC6A15, SOHLH2, STC1, TBXAS1, TFPI2, TIGIT, TREM1, TRPM8, TSLP, TTC39A

Column: mmc1.docx-3-ZNF704
Caption: Multimedia component 1
Genes (42): ABCB5, ACP5, ADGRD1, ANGPTL7, APOE, BHLHE22, BST2, C4A, CARMIL3, CCL5, CTSH, CX3CL1, CXCL12, CXCL13, EGFL6, FCAMR, HAVCR2, HOPX, IGSF10, IP6K3, KIAA1755, LGI2, LRRC17, LRRC55, LTF, LYPD1, MGAT4C, OAS1, OAS3, OXTR, PLA1A, PODN, PTGDS, RASL12, SAA1, SLC1A7, SNCAIP, SOD3, TDO2, TSPAN18, VASH2, VEGFD
